Paper: PMC4333488
Gene lists read by software from the paper's tables and supplementary files (Rummagene). Names were converted to human gene symbols, whatever the organism studied; row order is not kept.

Column: bjc2014622a.nxml--Gene_symbol
Caption: for which expression was lower in shEGR3-M12-silenced cells compared with shSCR-M12 control cells, and **Table 1B**  Top 20 genes that are repressed by EGR3 in M12 cells (i.e., genes for which expression was higher in shEGR3-M12-silenced cells compared with shSCR-M12 control cells)CRNDEH19S100A2CYP4X1PRSS3PPAPDC1ASLC2A10DSG3BMP2SIAEKCNMA1SULT1E1SYKGRB10S100A14CXCR7SHISA2UGT1ADDX60PSCA
Genes (17): ACKR3, BMP2, CYP4X1, DDX60, DSG3, GRB10, KCNMA1, PLPP4, PRSS3, PSCA, S100A14, S100A2, SHISA2, SIAE, SLC2A10, SULT1E1, SYK
